Paper: PMC6280720
Source: Rummagene, which extracts columns of genes from supplementary tables. Genes are given as human symbols even where the study used another organism, and not in the table's order.

Column: Table_1.docx-0-Antibody
Caption: Kit was purchased from Sinopharm (Hangzhou, China). Antibody information was presented in Supplementary Table **S1**  Antibodies  Click here for additional data file
Genes (8): ACTB, CYP11A1, DHH, FSHR, HSD17B3, HSD3B1, PCNA, SOX9
